Gene lists read by software from the paper's tables and supplementary files (Rummagene). Names were converted to human gene symbols, whatever the organism studied; row order is not kept.

Genes (857): ELN, CASTOR2, HILPDA, MALL, NUCB1, CYBA, STMP1, COL4A1, PTTG1IP, RNASEL, MAGEH1, RGS3, HSPA2, PODNL1, SAT1, ATRAID, NCAPG2, MDGA1, PFKFB4, PLAU, PLEKHG5, SUSD2, ADAMTS2, ARSA, MMP1, CHI3L2, SPINT2, S100B, FUCA1, VCAN, PROS1, F3, CP, KLF6, ARHGAP28, CCDC102A, CYP27C1, TMEM167A, HSPG2, BZW1, PFKFB3, ISG20, C3, GALNT18, GABRE, APCDD1L, NID1, KCTD12, SLC40A1, APOD, CX3CL1, DLK1, TUBB2B, LRRN2, FSTL1, LY6E, MICALL2, FKBP9, MOXD1, E2F1, CRABP2, RERG, MAB21L2, PRPH2, SIX2, DDOST, CHAF1B, RTN4RL1, MSX2, RAMP1, NTRK2, GALNT1, ASF1B, ITGB8, PRRX2, KIF20A, IL1RAP, OGN, B3GNT9, FGF11, MLLT11, SH3BGRL, SIX4, FZD2, CCNB2, DPYD, CHPF2, ZNF70, EXT2, RGN, CFH, ANGPTL4, BGN, ASIC1, PTGFRN, TMEM59, ST3GAL5, TMEM119, B3GALT4, SERPINA1, NAT14, TWIST1, GNAI2, COL2A1, NASP, MYADM, NEDD9, IFITM3, C1GALT1, RCAN2, ANGPTL5, JPT1, STK17B, BMP4, SIX1, PRDX4, SERPING1, SACK1D, EPHB3, AK4, GPR153, ZBTB7C, ZBTB8A, TMT1A, TROAP, NXPH3, CLIC3, ALDOC, KIFC1, TMED3, CDCA5, NUCKS1, IFITM2, CMIP, LOXL1, CLU, FZD1, MEST, CDA, MPZL1, CPE, SELENBP1, SRPX2, DKK3, IFITM1, HSP90B1, CXCL12, TCF19, P4HA1, C5orf15, SLC2A5, CXCL6, SDC2, C1GALT1C1, CTNNB1, SNCG, TWSG1, GAS1, SPAG5, ENPP1, FKBP11, ARSI, HTRA3, COL12A1, JUP, CKB, GFPT2, ISLR, EFS, ITGA1, MAGED1, SLIT3, AEBP1, TLR2, LASP1, SPON2, VSTM4, TGFB3, GPX7, CDON, P2RY6, IL27RA, CLEC11A, TGFBR2, NUCB2, TMEM59L, FXYD1, SLC1A1, CTSO, CD44, PNMA2, LOXL2, PYROXD2, PROCR, SDF4, ZCCHC24, PGK1, SEMA3B, SERF2, TBX6, ASPN, MYL6, OLFM2, SERPINF1, FZD7, DLX3, LMCD1, ANXA6, P3H3, MGAT1, CALU, RSPO2, POGLUT3, EHBP1, SULF2, DEPP1, HSD11B1, ECM2, MKI67, DCHS1, CD4, CEP55, CSPG4, PCSK1N, DCTN3, TNS2, PLPP3, RRM2, C1orf198, CNN2, THBS2, FKBP10, SMPD1, SULT1A1, MAOB, ZNF880, RBP4, COL1A2, LRP1, CAPZB, SERPINA3, CA9, COL5A1, OMD, NDRG1, FGFBP2, GNG11, ADAMTS7, PLIN3, PLPP1, ITM2B, SHC1, TPI1, STK32B, BICC1, SPARC, TGFB1, IL10RB, IGFBP4, PDLIM3, ARHGEF19, PLBD2, SLC44A2, THBS1, ADAMTS1, TNFRSF11B, KLF9, B3GNT8, PHETA2, PTMS, ACOX2, CPZ, AKR1C3, TRAM1L1, CST3, RPP14, RNF112, VCL, CENPF, FKBP14, CYP1B1, LAMB2, RAB40B, DBI, CYBRD1, CHST14, MSN, NYNRIN, PRCP, LHFPL6, PCOLCE, SCRG1, AKAP12, LIMCH1, SHCBP1, PGRMC2, CERCAM, KCNE4, TCTA, EGFLAM, TUBA1B, TENT5A, GADD45B, PTGFR, RPN2, BET1L, PKDCC, PDE4B, GALNT5, S1PR1, SYT12, JAM2, CD63, ACTG1, SLC16A3, PPIC, RASL11A, MASP1, UHRF1, ERP44, RTL5, MFGE8, CEMIP, SUSD5, SIL1, EMILIN1, IL32, SERPINI1, FBLN2, STAC2, GSTM3, HES1, HMCN1, ALDH6A1, IL11RA, TBC1D10A, RPN1, CDC50B, BHLHE41, APLP2, MRC2, ADIRF, MGAT5, USP18, TNFSF10, TNC, CD248, TUBB2A, SKP2, IGFBP2, JAM3, ARRDC3, NET1, MEGF9, MYH10, DEGS1, DCUN1D4, SLC39A7, ANOS1, MUC1, NTN1, COPZ2, PDIA5, UTRN, LRRC15, GDF10, PXYLP1, ARMH4, CARHSP1, SIAE, CTSZ, FGF7, NREP, FAM20C, ITGB2, AURKA, PLEKHG2, PLOD1, EDIL3, COPG1, TK1, TASP1, S100A4, MCHR1, JAK3, SVEP1, GNG7, TPST1, TMEM258, TBXA2R, HTRA1, OBSL1, ASS1, SERPINA5, CDKN2C, IGFBP5, FURIN, OSTC, LMNA, STC1, LYNX1, TMEM200A, CDO1, IQGAP3, PDIA6, HSD17B11, GINM1, CDCA8, KAZN, TRAFD1, GSN, ISOC1, TP53I11, MYORG, MDFIC, PTPRF, GREM2, EFNA3, ZFP36L2, HTR2A, LGR5, FBLN1, MANF, LMO4, IFI6, TRIP13, BST1, SHROOM2, HAS2, COL9A3, GPRC5C, CALR, MMP13, CFB, KIF11, PDK3, PRKCH, ALAD, GOLM1, CTSF, CTNNBIP1, GLDN, FGF1, ISM1, IGFBP7, COL5A3, LGALS1, GGT7, S100A10, LYVE1, ATRN, BMPER, COL6A1, LOXL4, TAGLN, COL1A1, TMEM45A, TPM2, SOD3, HS6ST1, IGFBP6, SEC13, NDC80, ALDH1B1, RRAS, ECM1, NPTXR, ADAMTS17, NAGA, CCDC8, GLCCI1, KCTD10, LRP5, LRP6, COL6A2, ST6GAL1, ZFP36L1, GPM6B, PDGFRL, P3H1, TSPAN9, EFNA5, ADCY6, ZC3H12A, SECTM1, DIXDC1, THY1, SPOCK1, FN1, ERRFI1, KCNK1, MSRB1, GPC4, EPHX1, S1PR3, EFNB2, MSI2, P3H2, INHBA, HPD, BLMH, SERPINH1, NRN1, BTD, FBLN7, TOX, NATD1, OLFML3, H1-2, JAG1, PLAC9, DLGAP5, EVL, LBP, P4HB, CD81, LMAN2, CCL5, PLXNA4, FKBP2, EFEMP1, CILP2, CYTL1, TMED9, PDE7B, PRSS23, ADAMTS3, SLC38A4, GALNT2, FAM117A, ANGPTL2, GGT5, ABAT, ITGBL1, GASK1B, FOS, OLFML2B, CRELD2, GTSE1, CHST12, MPI, CD82, HACD4, TGFBI, TXNDC15, LTBP3, PLD3, CNN1, PC, RECK, INHBB, C1QTNF1, STEAP4, LSP1, CHI3L1, PYCR1, SCARA3, SLFN11, PHF8, LY6K, ALDH3A1, ANLN, HRCT1, RASA4, QPCTL, TLCD2, MYDGF, TIMP1, PTGIR, PAM, CCND3, TPX2, FANK1, GNE, ITM2C, MGP, SLC2A1, KREMEN1, ST3GAL2, MEGF10, OAF, CDC20, SCUBE1, CAVIN1, RAB13, SLPI, NME4, ECRG4, C1orf54, CMKLR1, ARF4, PBXIP1, STK38L, COLEC12, PLA2G2A, TACC3, LRIG1, RASD1, PDIA4, TRIB2, CCN2, ITGA11, IFITM10, COL14A1, HHIPL2, GHR, WWP2, SPTLC3, SEMA3A, ZNF503, NR4A1, COX7A1, CD109, ARHGAP11A, GPC6, RGS4, IGFBP3, DNAJB5, RADIL, SELENOP, TMEM98, ZDHHC14, TBC1D8B, OST4, KCTD11, ABTB3, PCOLCE2, TXNDC5, SRPX, SNED1, LNX1, GREM1, POFUT2, ABCC3, MFAP4, CRLF1, B4GALNT4, SOX9, TMEM214, ERGIC3, PCYOX1, PTGER4, ELAPOR2, SRSF3, FSCN1, WWTR1, RGMA, PIK3IP1, CCL8, APLN, LRPAP1, SEC23A, CLEC3B, CSRP1, SLC27A3, DZIP3, SFRP1, MAGED2, ERLEC1, CDC6, ITGB5, PDIA3, MXRA5, TUBA1A, MXD4, NID2, SMNDC1, LUM, COL4A2, CILP, LTBP2, PTGDS, PTGIS, GFRA1, CHSY3, LDHA, PIGS, PRRT3, MAN2B1, FRZB, DCN, RGS16, A2M, SERPINB9, CPQ, CSDC2, MAMDC2, ITPRIPL1, SEMA3C, MAP3K14, CCDC80, SETBP1, CHST1, APCDD1, PTGES, PRADC1, GPAA1, PCDHB5, NOTCH3, NLGN2, CCN6, SCUBE3, OAZ2, SUFU, SCG2, SLC2A10, SSR4, CCL2, TGM2, FBN2, GJD3, CAT, GGH, TNFRSF1A, H2BC12, BRINP1, EMP2, PYCR3, TM4SF1, CKAP4, MRAP2, RAB30, RHOB, LZTS1, COL11A1, COMP, C1S, TSPAN15, MSX1, ENPP2, IL6, SYTL2, ARL6IP5, SGCB, CALM3, HAPLN3, FMOD, LOXL3, EMP1, EFEMP2, TSPAN4, PXMP2, ARL2BP, CNTNAP1, RBM3, PNMA8B, MEOX2, CRISPLD2, SORCS2, HLA-DMA, SNAI2, TNFRSF19, MDFI, COL7A1, PTH1R, KDELR2, BTN3A2, PDE1A, HAPLN1, PHTF2, C1RL, INAFM2, MFAP2, CCL7, AKR1C1, KIF3C, PPIB, B4GALT1, KCNK2, ITGA4, RABAC1, COL5A2, CARNS1, RTN2, MELTF, ALDH7A1, MAGT1, SNAI1, NNT, LAMA5, AKR1C2, DPT, ATP2A2, PTN, HLA-E, HAND2, SUOX, C12orf75, COL3A1, VKORC1, THBS3, SAA1, ACTB, CCNB1, TOP2A, PRRG1, TMOD2, PRELP, HSPB7, OAT, CST6, SLC44A1, ZFP36, COL6A3, CHRDL2, AARSD1, CDH11, SCN2B, SCPEP1, CBR3, PLK1, CPXM2, RNF152, GLT8D2, HSPB6, MMP3, TMED10, LGMN, SMTN, CHTF18, GSTM5, STMN1, SRGN, FGL2, C1R, SDC4, FCGRT, ADAMTS14, ARID4A, PLP2, COL8A1, LOX, SMOC1, LMOD1, IFI27L2, TCTN1, LPAR2, LMAN1, UCP2, SLC9A9, LAYN, PDK4, TCTN3, MRGPRF, RNF122, RNASE4, C11orf24, FAM171A2, ID2, GALNT15, GLG1, MN1, PENK, SELENOW, FGFRL1, MYOC, IDH2
Column: FEB4-7-187-s003.xls-HC1_HC2_cds_exp_down-gene
Caption: Table S2. Differentially expressed mRNA transcripts as per cuffdiff analyses of RNA‐Sequencing data  Click here for additional data file

Genes (496): ENTPD7, PYGB, SH2D4A, SLC43A3, RBM43, HS1BP3, MTHFD2, SLC6A8, RAN, GOT1, RRS1, PPARG, SRXN1, GPRC5A, GNPTAB, ATF3, DDX51, PLPBP, MARS2, NCR3LG1, NUP85, ATIC, RFNG, RAB32, PLK3, RENBP, TANC1, ARHGAP31, UPF3A, RNH1, TBC1D9, CASP1, YARS1, TRAP1, HYOU1, FDXR, EIF4EBP1, AKNA, PSIP1, BASP1, GCC1, HSPD1, CDK4, OSR1, SMCR8, PIK3R2, SACK1G, UTP18, TP53, CITED2, ODC1, CCDC51, TDP2, PPP1R14B, EPRS1, SPIN3, SCD, SYBU, NEU1, RAB33A, HIP1R, CCDC71L, AJUBA, VXN, SLC3A2, KBTBD8, KLKB1, SEMA5A, NPM1, PTER, MRPS2, ADM2, ZNF703, RAB23, SIK1, CLUH, NCKAP1, GFPT1, TNFRSF12A, ZNF768, TBC1D15, DTD1, RSPO3, HMGA2, SYT7, BDKRB1, HINT3, ATOH8, GRPEL2, SLC25A34, H2AZ1, LONRF1, SYF2, VARS1, QRSL1, CSNK2A2, STAG1, ATP6V1C1, OSGIN1, KLHL21, RRP9, TXLNG, EFR3A, MRM1, TIGAR, SIPA1L3, SH3RF1, CCT6A, H2AC25, NPC1, PLD6, ECI1, MYH3, KRTAP1-5, DDX21, NOB1, TCEA1, EXOSC5, MACIR, CFAP97, MRTO4, FKBP4, EIF1B, SRFBP1, NUPR1, SLC35F6, RALA, ME2, GDF15, SMIM29, ZNF524, AMIGO2, H1-10, SLC38A1, EBNA1BP2, UAP1, PSMD8, RRP12, TMEM38B, FOXF2, GSTO1, MBP, TRMT1, WDR74, UPP1, ESF1, PGLS, DVL1, ABCE1, RPS27L, PEPD, AVPI1, WDR43, IFIT2, LITAF, OSTM1, OCIAD2, MSC, AP4E1, NHP2, HSPA13, STAT1, FAM167B, SLFN5, GATA6, TUBE1, HSPA9, CCT5, KRTAP2-3, VPS11, TTLL12, TDRP, AATF, TGIF1, PHLDA1, XPOT, ZCCHC14, IRAK1, MT2A, DDIT3, XYLT1, BIRC3, WDR89, ATF5, ITPR3, SINHCAF, WDR3, SLC1A5, RHBDF2, RTN4IP1, MRPS35, ZNF706, ZNF408, SLC7A5, WASL, GIT1, TNFAIP6, RTN3, FAM124A, ATP6V1B2, MEDAG, EGR1, CHML, RBM19, LYAR, DUSP10, UTP25, ASNS, RND3, JCAD, TBC1D2, DCAF13, ANKRD11, PPP1R18, MTRES1, HOXD3, MTHFD1L, MTHFD1, TSLP, FKBP5, ZNF582, IGF2R, NRIP1, COQ3, RPP25, PHLPP1, CCDC86, PODXL, IPO5, SESN2, KLF11, MAP2K2, MXD1, ARL4C, CEMP1, ZNHIT2, CMKLR2, RRAGD, SMS, GADD45A, BLOC1S6, THBD, FARSA, POLR1C, SNX16, CHAC1, PSAT1, SRGAP1, IL12A, PLCD3, TRAPPC2L, BTF3L4, NR1D1, EIF2S2, MOCOS, SPX, EIF1AX, TYSND1, PLAGL2, PTP4A1, LURAP1L, RSL24D1, PKN1, CCDC85B, CDKN2B, EDA2R, IFIT3, TOMM34, YY1AP1, RRP15, MME, MYLIP, RNF187, FLNC, ANKRD1, ZHX2, NIBAN1, ETV5, FAM50B, SPIRE1, EPG5, FASN, FOXQ1, NUFIP1, MTSS1, SEC11C, BBC3, TMEM250, ATXN2L, YBX1, ABCA1, ERN1, TIMM44, RNF145, GET3, RBBP8, ALDH1A3, RPTOR, CDCA7L, TMEM65, ICAM1, ARL8B, RAP1B, SCRIB, LARS1, FOXRED2, MFHAS1, EPS15L1, MAFG, IDH1, UNC5B, CNNM2, PHGDH, TIMM50, TPRG1L, MMP15, LRIF1, CNPPD1, GPNMB, ULBP1, NANP, GTPBP2, CCNI, NOTCH2, HSPA4L, GALM, PMAIP1, ITPRIP, GSDME, SCARF2, MICB, FBXO27, HMGA1, VWCE, HNRNPM, RTN4, RNF208, PRPF19, NOP56, FN3K, YBX3, AVL9, SERINC5, SPRING1, VAT1, BDNF, VMA21, CCND1, NPIPB5, CCDC174, BRIX1, TRMO, PVR, XPC, PDHA1, STC2, AKAP1, SREBF1, RANGAP1, ZNF770, PRDM4, PPP1R14C, CSF1, IER2, IRS2, DCLRE1A, FTH1, H1-0, TMEM209, FOXD1, SPECC1, CTSK, GET4, AVEN, STX3, NOP16, CYSTM1, KRT86, MYC, TRIM65, SLF2, THNSL1, SERINC2, BCDIN3D, ANP32B, PRMT3, LONP1, JUN, MID1IP1, TRIM35, HSPH1, GPT2, ALKBH2, TRMT6, SQSTM1, RSL1D1, PPP1R26, GCLC, NUDT14, RNPC3, CEBPB, CSK, MTA1, GHITM, CPT1A, HGS, MKNK2, SLC7A11, AGT, VPS26A, IPO4, RTL3, KCNJ2, BLVRB, JMY, DPP4, PERP, VEGFC, IFRD2, FAHD1, UBIAD1, NTN4, HSPB8, FYCO1, CAMKK1, MBOAT7, ABCA3, CYGB, SF3B2, NRROS, TRIB3, SLC31A1, BYSL, WHAMM, NARS1, ERP29, SERPINB8, EIF3D, SFRP4, NR1D2, FOSL1, MRPS30, TMEM126A, AP3M2, WDR36, PLIN2, LMTK2, ADM, DUSP3, DYRK3, CARS2, BLTP3A, ABHD4, FBXO32, SLC35E4, MGLL, CHCHD3, SPRYD7, IARS1, CAPN2, TOM1, NDUFAF4, WBP2, NDUFAF2, HDAC2, FTL, EFHD2, DDIT4, VAC14, MSANTD3, MAFB, METTL18, SPHK1, PPP1R15A, NIFK, GPRASP3, TNFRSF10C, MMP14, SGF29, IFRD1, DRAM1, DKK1, WTIP, IL13RA2, METRNL, FGF2, CCND2, ZBTB43, EIF3A, KLF4, MOCS3, GLRB, ATG3, WARS1, TRIB1, ECHDC1
Column: FEB4-7-187-s003.xls-HC1_HC2_cds_exp_up-gene
Caption: Table S2. Differentially expressed mRNA transcripts as per cuffdiff analyses of RNA‐Sequencing data  Click here for additional data file

Genes (696): CARHSP1, NBEAL2, KRTAP1-5, P2RY6, YARS1, ARHGAP1, LRFN3, LRRN1, FLNC, PRIMA1, UBTF, SLC25A42, NACC2, SCAND1, ELMO1, LONP1, TYW2, B3GNT9, SEPHS2, MED22, ARHGEF17, TSPYL4, SPDL1, CCDC8, GADD45A, PRKD1, LNX2, ARHGAP18, MCM6, PTGES2, TRMT5, PLAU, KIF3C, ACBD6, ZBTB26, MXD4, CHAC1, NUPR1, RAP2B, FLYWCH1, MGAT5, C6orf89, PRICKLE2, GCC1, TTC1, RTN4, GOT1, PNMA8B, LRP5, SURF6, CEP192, BICRAL, GIPC1, VWA8, SLC14A1, ZNF550, NBPF1, IL17D, SLC46A3, MSRB1, ARMCX5, PYGO2, RAB3IL1, TUBA4A, ZNF274, ULBP2, GCAT, ZBTB7C, EFHD1, COMMD9, MED9, MOAP1, NET1, APPL2, NAT14, ACTB, ADORA1, PSAT1, MEX3B, EPRS1, PARP16, KCTD7, SAP30, SELENOP, KLHDC2, MACO1, CCN2, ARPIN, RASL11A, HDGFL2, GNB5, MAP4K2, VPS37D, TMEM200B, DIRAS1, ZBTB4, LACTB2, PPP1R37, AARS1, CSTF2, NARS2, RAI1, APLP2, MRPS26, USP30, RGMA, CBX1, CLN8, KAT6B, NTHL1, ERCC2, GPRASP3, CTDSPL, H1-0, ALDH3A2, ARL14EP, POP7, CYTH3, ZNF184, FAM50B, HIRIP3, AP3M2, ZNF16, GALM, LRRC2, CMKLR1, ZNF589, CACFD1, YDJC, GSTA4, BAG2, FAM171B, ORAI2, FECH, SHROOM2, CORO1C, SKA2, OBSL1, BAG4, ANP32A, TMEM26, IMPACT, SPATC1L, GDF10, PTPN18, XPC, ZNF593, SKI, CARD10, MKS1, IDH1, NGEF, ALDH1L2, ZNF776, TUB, DDX51, SLC25A1, GDF6, AOX1, CDC16, SRBD1, RTL5, CEMP1, ZNF445, PDLIM7, DLC1, PRX, IER5L, CROT, ELP2, TCEAL7, ACADM, POMGNT2, ZNF35, PLEC, RTL8B, GTF3C1, TIGD5, SLX4, NUDT4, LPIN1, ZNF324, DDX27, COA5, ABHD15, LSP1, WTIP, FZD1, DNAJB1, PDHB, MCM4, TRIB2, INTS9, CXXC5, ACO1, LXN, PDXP, RBFA, SIX1, RPUSD3, ITGA3, SPIN3, CRYL1, SHISA3, PNPLA4, FAM216A, TNFRSF10D, SYNE3, TMEM192, ATXN7L2, CHST14, PDLIM2, SOX4, ARNT2, CD248, KCTD11, APBB1IP, RIPK4, MTSS2, TMEM200A, FPGT, SESN2, COMMD5, TPD52L1, CMBL, MCM2, CEP57, STX10, C5AR2, NXPH3, IMP3, LMOD1, ABHD10, DAB2, MGARP, ORAI1, MED29, PGAP4, RTN4RL1, INAFM2, LMCD1, YPEL3, ANP32B, CELSR1, NELFA, UBL4A, CARNS1, MDFI, KBTBD6, RIOK2, LRP3, VMAC, SLC25A20, H1-10, TCEA3, RRS1, TMEM204, ZNF516, TPST1, RNF41, TMEM119, MVK, RETREG2, NAP1L3, PLCD3, OSR1, TAOK3, WWTR1, ARHGAP35, PRPH2, GPRC5C, TANC2, TFAP4, CD14, MRPL34, RAB23, ZNF440, KIAA0319L, INHBB, TMEM121, ZNF844, EVI2A, SIX2, FZD2, ZNF397, PER2, PIK3IP1, TMUB2, MAGEF1, RTL6, ABCA7, STK17B, PHETA2, NR2F6, ATAT1, LNX1, PTPRM, NATD1, PAK1IP1, GPSM1, THBS2, DCAF16, DHFR2, BORCS6, DISP1, MAPKAPK3, NLRX1, PACSIN3, PNMA2, SCN8A, PRR7, PTGIS, VAMP2, TSC22D2, ZNF69, DUSP4, ZNF614, BOLA1, PDGFC, MPHOSPH8, FHL2, DYRK2, SLC1A5, LRIG3, ROR1, JAG1, STC2, UHRF1, FMO4, PTGR2, SLC35E2B, MAN1C1, TNFRSF12A, PGPEP1, EML3, ZNF704, FANCE, ARHGEF9, LZTS1, SLC2A10, DHRS11, MAPKAP1, ATP5IF1, TRIM33, ZNF502, ALKBH7, ERBIN, CBX8, SRF, MEX3D, HRCT1, CCDC61, CXCL12, NREP, CCDC85B, TSPAN5, GAREM2, COQ8A, GPHN, SGCD, SRSF8, LRRN4CL, TRIB3, CENPC, ZDHHC7, RINL, PTPRU, TOX, NIBAN2, GGN, MAF, ANKMY2, ZNF408, RAB40B, NID2, TRAM2, SLC43A1, WWP2, SNX30, LRRC61, SMARCD2, YAE1, CASP6, CERK, TIGD2, SMYD5, SAMD1, CDC42EP1, EFNB1, C9orf78, FAM168A, PXMP4, HRH1, SREBF1, CASTOR2, PPAT, PARP1, TUBA1A, TCHP, FGFRL1, HEXIM2, EHD3, JRKL, CDKN2C, PIGC, DBT, FBXL2, TRAM1L1, PLPP6, XPOT, STRBP, GPRASP1, SIX4, UACA, LCA5, TBX6, ZNF608, PCDH18, GPR176, AHI1, GGA2, MEOX2, PLCD1, HNRNPUL1, TCP11L2, RCCD1, ZFTA, HAND2, LRRC45, PNMA1, CAVIN3, ZFP1, ID1, DYNLL2, PPP1R3C, HOXA11, ATF6B, TBC1D2, PFN2, WNT5B, UFSP2, GSC, CMKLR2, GLS, TLN2, ARID4A, CPA4, SMAD6, NUAK1, FBXO22, GLI2, CHST1, GPAM, SH3BP4, EEIG2, PHF13, ORC2, SNAI2, NMT2, FOXRED2, ZNF70, ZNF319, FAM43A, CNN2, ARL4D, CDH11, PSIP1, PRMT6, ABHD8, RCOR3, TRIAP1, FAM43B, SPEG, PRELID3A, ZNF629, ZNHIT2, FIP1L1, DCAKD, BRINP1, OSBPL7, EIF4EBP1, ZC3H8, ARSD, RNF187, CHMP6, FNBP1L, ARRDC4, IRF2BP1, DNAJB2, MCM3, CPT1C, AARS2, KLF15, HNRNPA1L2, CFAP20, NUDCD3, TASP1, PNN, SKP2, HMBS, MEPCE, FAM174B, ANKH, GAMT, PPP1R13B, CEP41, OXNAD1, LRRN2, JHY, ADM2, SETBP1, CPPED1, GATD1, AHNAK2, GAS1, PAFAH2, INPP5A, BMP2K, ZNF564, APLN, CHST10, MID1IP1, FAM171A2, PLEKHG2, MED13L, HS6ST1, KHDRBS3, ZC3HAV1L, B4GAT1, ASB8, HOPX, PRAG1, SHQ1, DUSP23, DDIT4, ABCC5, CEP126, HMGB3, ARL4C, NCKAP5L, GTPBP8, ISOC1, MAFB, PLXND1, TRIM59, EFNB2, CCDC9B, RPP25L, DOCK11, AKAP1, ELP6, PNMA8A, SLC38A4, CEP250, CHD4, GDF5, NEXN, BICC1, APEH, ZFYVE9, FRAT1, METRN, CEMIP, ALAD, GRAMD4, BBS10, LDLRAP1, KCTD10, FBLIM1, GNAZ, GREM2, ALPK2, RCAN2, SNX18, TAF12, GPT2, SLC27A3, ZNF439, RPA1, BCR, KCTD18, ZNF425, PRR16, ZNF517, GPCPD1, SMYD4, CAMKK2, ITFG2, ZNF668, UNC5B, KCTD15, DPY19L3, PMM1, SLC40A1, DZIP3, HPF1, CCNG2, ACTG1, SH3TC1, BNC2, TSC22D3, RNASET2, PREPL, PRPS1, BRSK1, ZNF354C, ZFAND5, SESN1, PEX7, OPRL1, SNPH, PHGDH, CNKSR3, DUSP7, VCL, PHETA1, FITM2, ANGPTL4, COG8, ZRANB2, C1orf35, ULBP1, HENMT1, MYO1E, SLC20A1, TGFBR3, ABHD4, HOXA7, DAB2IP, NUP214, POLR1A, KANK2, ADRA2A, SARDH, CDKN1C, ELAPOR2, CSDC2, DNAJC21, SH3RF3, FBXO10, EPHB3, ZHX3, CHPF, EEF2K, JRK, GRPEL2, THBS1, GNG7, MNS1, ALDH6A1, CRADD, MLXIP, DBN1, SLC38A1, PRR12, NRDE2, C1orf115, FNDC4, PPM1H, HMGB2, AMIGO1, ZNF248, RAB11FIP1, RBM45, PSMD6, ZNF561, ALS2, PLPP7, UTRN, ZNF287, ACOT4, RNF20, VWA5A, MKNK2, C2orf81, DAPK1, TPGS1, MRPL57, MIDN, NLE1, RPP25, ID4, SNX14, RIN3, GCLC, GALNT15, SUFU, PCK2, SLC1A1, RHBDF1, FSCN1, AJUBA, GPD1L, EHD2, MPG, ZNF362
Column: FEB4-7-187-s003.xls-HC1_HC3_cds_exp_down-gene
Caption: Table S2. Differentially expressed mRNA transcripts as per cuffdiff analyses of RNA‐Sequencing data  Click here for additional data file

Genes (1393): CD55, DDX18, DYNC1H1, TNFRSF10B, ATXN1, TSC22D1, MKRN1, RAB9A, TASOR2, FBXO32, TMED5, EDIL3, ZC3HAV1, SLC9A5, YRDC, RAB8B, ANGPTL7, PDPN, HLA-E, EFNA1, GBP3, SLC43A3, MICALL2, PDCD5, GAS7, URGCP, MOV10, XRN1, ZNF385D, PSMB2, USP25, CALHM5, GTPBP2, ZCCHC2, SUB1, COL4A1, ERP44, STBD1, KIFAP3, CLCF1, MSI2, AKR1A1, LTBR, APOL3, H2BC21, CSRNP1, CHST2, CTNNAL1, FEM1C, MSC, CFB, CX3CL1, DERL1, SMS, KLKB1, TJP2, MMADHC, NRIP1, GLRX, MICB, AVPI1, RIPK2, ADAR, C2CD4A, GBP4, IRF1, DENND3, ELOVL5, MPZL1, CD47, RLF, CREB3L2, IGIP, LAPTM4A, NT5E, CDC50A, FMR1, MT1E, CYRIA, RELA, KDM7A, PTX3, RASSF3, ATP6V0A2, AGRN, TRPV2, UBE2L6, CXCL5, AK2, IER3, NAPA, PTTG1, RNF217, TREX1, FOXQ1, ST3GAL1, TBC1D9, MYPOP, ABCA1, UGP2, SSTR2, IL4R, APH1A, DYNLT1, SRGN, MRPS30, PRKX, WDR25, RGS10, EHD4, ZEB2, STAT5A, B4GALT1, DTX2, OSGIN2, SLC25A22, MYC, BHLHE40, GATA6, AKR1C1, PRKAG2, JAM2, LGALS3, EHD1, HSPA1A, UBL3, RBM43, PKDCC, NLRC5, DDX52, SNX6, ARHGAP29, IRF7, CA2, AFTPH, NRIP3, SH3GLB1, TMEM268, PMAIP1, KLF10, DDX60, SCML1, KLF4, TFPI2, TVP23B, ARHGAP31, CASK, NINJ1, OAF, SCPEP1, TBC1D22B, FZD10, ANTXR2, UBB, FUT4, SYT12, UBTD2, FNDC3B, PHLDA1, TM9SF2, SLC39A14, ICAM2, IER2, RUBCN, ETNK1, B2M, STAT4, ZBTB33, PDIA4, CSDE1, AZU1, ING1, VPS29, FSTL1, IFI30, EMB, CAMSAP2, ABL1, COL9A2, SPOPL, TLR3, PHF11, C3orf38, BRIP1, NUB1, DNAJC10, BID, NEU1, IFI35, C5orf15, CXorf38, ELF1, FAS, ZNF277, EPB41L3, POMP, PPP1R15A, HILPDA, RNF19B, WNT5A, PIM2, SIRPA, MFAP5, DBI, CNOT3, OSER1, ABCC9, CLK1, ENY2, JUP, LATS2, CAV1, KLC4, JAK1, RAC1, PARP9, STAP2, SEMA3C, TRAF3IP2, ZFYVE26, GSAP, RHEB, MYH3, RNF38, PSMA5, SIAH2, UBR1, ZNFX1, BLOC1S3, AOC3, ICAM1, HSPA5, MYD88, STARD5, MAP2K2, YME1L1, TMBIM1, ABHD17C, PRRC2C, C17orf67, TNFAIP2, FOCAD, FAM186B, CYCS, VCAM1, RABGAP1L, ACSL3, PFKFB3, NRP2, BMPR2, TNFAIP8, NDUFV2, NFKBIE, CDC5L, PLXNA4, SMIM13, CFH, ADAM15, PPP2CB, NPTN, SHFL, PTGS2, SULT1C4, PTN, SDSL, KRT75, GNPNAT1, TBC1D1, DCUN1D5, ALCAM, CCL5, CHORDC1, MYO5B, ADAMTS6, PPP2R2A, BTN2A1, SMG1, IFIT1, ZNF697, ETV7, FABP3, GPR137B, CTSO, MET, M6PR, MAP3K2, FLT3LG, REC8, EMC2, SERINC1, PLEKHA4, EXT1, PRP4K, BPGM, RNF114, S100A16, ZC3H12A, TMED2, ABTB2, KCMF1, PSMA6, UBE2B, NUP62, C3, RIPK1, IGFBP6, SIK2, RB1, NAGK, PDLIM4, TMT1A, GTF2B, CEP350, CXCL8, PRSS23, ETHE1, YES1, PLEKHN1, SPTBN5, ARHGEF40, RCC2, IFI44, CLDND1, TIMELESS, ARF3, PTGES, ITGA1, CRAMP1, CCR7, FZD9, POU5F1, EIF2AK2, TMEM106B, RNF138, TNFRSF9, TENT5A, ITGA5, HOXD4, ITGA7, RNF122, PLBD1, CDC73, MAP3K11, LAMA1, MARCKS, EGLN1, CDK17, TM4SF1, MINPP1, ENPP1, CCND3, PGAM1, PLAT, SH3BGRL, PARP14, TIFA, CAPZA2, OAS1, NOTCH1, C3AR1, STK24, COTL1, MLKL, SNAPC1, ITPR3, ATXN7, COMT, KCNMB1, NDP, CDKL1, NDUFA9, AKR1C3, CCL19, DNER, PNRC1, RAB10, ARL8B, PANX1, HOXD3, CCT3, NEK7, FBLN7, HERC5, PNPT1, WSB2, TNFSF10, SP110, TMED10, GBP1, SPX, IGFBP5, ARRDC3, SLC6A8, RABGGTA, TESK2, AMER1, OPTN, DMXL2, IFITM1, ELK1, DOP1B, PTAR1, PLPP1, PLOD2, GTF2IRD1, TMEM123, ZC3H12D, CCL4, TMEM50A, ATP6AP2, ECT2, APCDD1L, MAP3K5, SOCS5, EZR, NMB, HLA-B, CXCL2, SFMBT1, IRF2, CGGBP1, MAPKAPK2, PPME1, DUSP10, MCL1, NFKB1, PSMB10, PSME1, AKAP7, TRIM69, VXN, SEC24B, POLR1F, IMPA1, C4orf33, TTC38, CKAP4, TBC1D10A, ANKFY1, ARMCX1, LRCH4, KDM2A, CLUH, MAP3K14, SNRNP48, COX17, MAFF, QKI, UBQLNL, MGST1, SOX9, SYT7, TIPARP, IL6, MT1X, PDZRN3, HCFC2, FTH1, DESI1, ADM, PARP10, POLR2K, PPTC7, AKR1C2, IGHMBP2, MAT2B, BTN3A1, CD276, KARS1, SAV1, TPBG, ABCC3, BNIP3, OSR2, CHST15, PSMF1, ELF3, RAB1A, USP12, USP31, ACADVL, HLA-C, PYURF, CACUL1, MMAA, SH2B3, NBN, STAG2, SMURF2, KPNA2, SPART, DNAJB6, PLXNA2, ARHGAP24, CHPF, PELI1, ABHD13, DLL1, SDC4, GLIS3, RAB11A, TMEM51, ANGPTL6, S100A11, LRRC59, SAT1, SPATA2, IL32, VEGFC, HS3ST3B1, CCNT2, NTN1, APOL6, IGDCC4, CDK6, ISG20, TRIM34, NCOA4, PTPN2, EGFLAM, LBR, IFNAR2, MMD, DMXL1, TNFAIP6, DUSP6, ADGRA3, SMCHD1, BTG3, RGS20, SLC16A1, C1QTNF1, MMP1, PFKL, MBOAT2, IDO1, CCDC50, STT3A, MAFG, NPIPB5, CNP, ATP2B1, CSPG4, S1PR2, HSP90B1, PATL1, B3GNT7, OAS2, IGF1, CTHRC1, TNFSF15, SLC39A8, NOD2, WBP2, LARP4B, LGALS3BP, MAX, SH3PXD2B, MRGBP, PPIF, MR1, SIGIRR, CLIC1, VSTM4, ACVRL1, ZFP36L2, SERTAD2, GAL3ST4, CLIC4, KLF9, BDNF, C1S, SLFN11, DOCK10, CPNE8, SOS1, TNKS2, ISG15, SAR1B, SEC23B, HSPA13, NUP188, MAN1A1, YWHAG, DAAM1, PML, DSP, UPP1, GNG5, WTAP, TGIF1, PSD3, NUP58, TBX15, SYTL4, SPTLC2, RIGI, IFIH1, DCPH1, VAMP5, PSTPIP2, PRDX6, SPHK1, ETV6, STC1, IKBKE, GJC2, CFLAR, EFR3A, NUFIP2, SAMTOR, ZFPM2, LYVE1, OSTM1, LIF, LZTS2, ITGB3, CCDC127, DIP2B, SHB, MSX2, MT1M, PTGER2, SGK1, PHC3, EPHB2, CMTM6, WDFY2, ZFP36, USP13, IL4I1, SIPA1, EXOSC10, NR1D1, EFHD2, IPMK, OGFR, DOCK4, MAP3K10, MMGT1, ANXA5, LMO4, ITGB8, PPP4R4, FSTL3, NOTCH2, STX4, TWIST2, ID2, BIRC2, KREMEN1, TNF, MAML2, LUM, PARP4, B3GNT2, IFI6, MOB1A, IFNAR1, ELOVL7, TRAF1, GOLM1, TJP1, CCL11, STX5, KLF12, RAD23B, UBE2V2, ZBP1, CITED4, RBFOX2, MEOX1, GFPT2, ALOX15B, CACHD1, EIF1AY, MSN, VANGL1, SMC5, AGFG1, RMC1, TMSB10, GALNT2, CKB, TGIF2, GRINA, CKS2, PSD4, CLIP2, THBD, LRCH1, NFE2L3, EMP2, PCF11, TMEM9B, PM20D2, TMEM212, ERN1, RTP4, NCEH1, ARL5B, PDZK1IP1, CKS1B, USO1, NCCRP1, KBTBD8, FRS2, PDK4, TRIM22, PTP4A2, SDHA, CUL5, TNFRSF11B, ACTR3, CPSF7, GEM, RBM22, SFT2D1, GBP2, STT3B, IGSF8, TICAM1, FGFR1OP2, H3-3B, MX1, PPM1K, STX12, SAP25, SLC35G2, BIRC3, DENND5A, UBC, MCTP2, DYM, RWDD4, TRIM47, CHMP1B, PLAAT4, MN1, SLC2A1, GOLPH3, AFF4, TNIP1, SELE, SMARCA5, MGAT2, RPS6KB1, EMC7, C1orf159, TYK2, NIBAN1, AGTRAP, ENTPD5, PTP4A1, CCDC71L, SOAT1, PLK1, BST2, NFKB2, NHSL3, MASTL, PARP15, NUAK2, TMX1, CMTR1, NRN1, ZCCHC10, CCL3, C6orf62, MED13, ALPK1, INSIG2, COASY, UBALD2, MMP3, DDO, NIPA1, HK2, MIER1, MAGT1, EMP3, TM9SF3, PSMB9, RND3, SPRY2, RAB20, RGS16, PRRG1, DNAJC1, XYLT1, SMAD4, MTF1, GSDMD, GALNT16, P3H2, SAP18, ZNF710, SNX27, SFT2D2, APCDD1, RHBDF2, NPIPB3, CSTF3, KHNYN, ING2, HES1, ALKBH5, LHFPL6, ANGPTL1, CYP7B1, STIMATE, RNF149, RNF213, SRM, SLC12A7, POLA2, NDC80, CASP1, CP, THEMIS2, TNFRSF1B, RNF144B, C1orf54, SPATS2L, MAD2L1BP, SLC2A3, CCL7, N4BP1, STK10, CSF1, A4GALT, SMOX, ATP2B4, NUP93, STAT2, AKAP12, CH25H, HBEGF, HYOU1, CDON, BAIAP2, C2CD4B, ZBTB42, TMEM62, PRDM8, CLIC6, CD82, SOBP, STAT1, ACSL4, CFAP91, IFIT5, TMEM60, MRPL17, FOXD2, NECTIN1, TOP2A, XBP1, ELK4, UNC13D, IFIT2, EIF4E, PFKP, RAP1GAP2, SCARB2, FGFR1, GGT1, TAP2, CA12, PI4K2A, ARL13B, XPO5, SPPL2A, TLK2, FUNDC2, HNRNPC, ADPRS, RAB12, S1PR3, SLFN5, HIRA, CXCL16, ZDHHC11, IDUA, IL17RB, INSIG1, HIGD1A, KIAA1217, SEMA4D, FADS3, CIAO2B, PHLDA2, DCUN1D1, SNRPB2, PTPN12, CYB5A, IL15RA, MSX1, MAPK11, CHRNB1, LPIN2, ELOVL6, FGF2, ASAP2, DPYD, ARL6IP6, DKK3, NCAPH2, ITM2B, SERPINB9, ADAMTS4, LGALSL, CD70, PDIA6, MCUB, ORC6, BHLHE41, SAA1, INO80D, GSDME, DYRK3, TLNRD1, SEMA3B, NR3C1, TNC, POGLUT1, DENND2D, KLF6, AGPAT3, CD44, AEN, ZBTB43, HAPLN1, GSTK1, NR4A3, EVL, SERPINA1, RND1, PRKCD, ASS1, LGALS8, TENT4B, OGDH, KIAA0040, ZSWIM6, JADE2, ARL4A, BMP2, WHAMM, HSD11B1, TMEM106A, CCL2, PGM2L1, COLGALT2, SRP54, ARSJ, UBE2J1, LAMP2, GPR37L1, POR, BPNT2, GNPTAB, CDC37, KLF11, TRIM44, STK25, PSME2, ERO1A, HES4, SLC25A37, APOL1, ARHGAP27, ZDHHC2, TDRD7, FOXC1, BCAP29, DHRS13, ADSS2, PDZD2, ROR2, TRIM21, PLK3, GSTO1, JUNB, TMEM109, UNC93B1, ARPC2, SEC24A, MVB12B, GJD3, TMEM140, SLC25A28, ATP10A, PLK2, MYDGF, C11orf96, BCL3, VPS13A, SOD2, LAP3, RRAD, CGNL1, SLC18B1, SLCO3A1, OTUD4, PRELID1, CD58, LMO2, LGMN, ABHD16A, CTNNBL1, MMP2, GCH1, ZDHHC9, EIF1B, IL12A, TNFSF9, SERPINE2, WAC, DEAF1, OXTR, STX11, SAMD9, MT2A, VSIG10L, TIMP1, ZNRF2, MFHAS1, DNAJA1, OGFRL1, AIDA, ABCA5, SRGAP2, AKR1B1, DRAM1, SPTSSA, DGLUCY, KATNBL1, SUOX, TMEM219, MAD2L2, EGR1, LYSMD2, STX17, CLINT1, PRKD2, ZC3H12C, COL5A3, CDO1, UBD, HELZ2, VPS26A, DNPEP, HINT3, NT5C3A, TRIM25, FYN, PPP1R15B, OAS3, EPB41L4B, BLTP3A, HIF1A, PLAUR, LY6E, TAB2, ZNF3, TBL1X, SPAG1, DUSP5, HLA-A, RAB42, RALB, ARL8A, BAK1, LGI2, KRT8, CIART, RBMXL1, SLC71A1, TMEM65, IFI27, BTN3A3, ZNRF1, RBPMS, NFATC2IP, FGL2, PIK3CA, AK3, CD2AP, MXD1, XIAP, CCL8, PDCD1LG2, IFITM2, DDI2, PARP8, ZNF207, BDKRB2, RHOC, TPM3, AHCYL1, P4HA1, IRF9, PLA2G4A, SLC7A1, DUSP8, CALCOCO2, KYNU, APOL2, SNX3, GOLT1B, SLC25A12, ITPRIP, PLD1, UXS1, FBXW5, LRIG1, FOS, BAMBI, ATF3, PI3, TBX19, SQSTM1, IL23A, AHSA1, GAREM1, PLGRKT, PDE4B, UBE2D1, SDCBP, PSMA2, USP42, GPBP1, MCC, CCN4, MTHFR, BAG1, LAG3, PCGF5, RASSF8, PSMA3, MANEA, DUSP16, GNG2, VRK2, CCNL1, RNASEK, PLSCR1, AOC2, HTATIP2, CSTB, C1R, MSL2, TMEM165, CALM1, CRISPLD2, REL, FJX1, BMAL2, NFIL3, TNFAIP3, CYLD, CDC25B, LACC1, MEDAG, CXCL1, SPSB1, PSMA4, GNA13, DDX21, FKBP1A, FOXF2, CD68, SLC37A1, IL34, BCL2A1, STK40, CXCL6, DRAP1, PPP1R18, SLC15A3, C17orf58, GRK5, AGO2, HSPA1B, PID1, VTI1A, DTX3L, FOXC2, PON2, APOBEC3F, MB21D2, UVRAG, SYPL1, TRAFD1, USF1, FKBP5, CHMP4B, BLVRA, SLC7A5, BACE2, CHSY3, FXYD5, SEC61G, BTN3A2, CAPZA1, PPA1, KAT2B, CBR3, MMP13, ACKR3, CISD1, LIFR, IL22RA1, ADAM12, ATP6V1C1, TYMP, RELT, PRDX1, COX10, CCNB1, KCNE4, TLE3, BTG2, BATF3, CGAS, ISY1-RAB43, TMEM229B, EDEM3, ZMIZ2, PIM1, LAMB3, TOR1AIP2, SLC11A2, SELENOI, IFT57, JAK2, BBLN, PREX1, TMBIM4, TRAPPC10, SLC2A6, CRTC2, DCAF12, YEATS2, LCMT1, APOBEC3G, NGF, CYSTM1, LIG4, NAMPT, MAOB, REEP5, PDGFRL, GTF2A1, IFNGR1, BEGAIN, CNOT6L, ACSL5, SLC30A1, FLOT2, AKT1S1, TXLNG, RFX5, NUDCD1, DUSP1, NXF1, SAMHD1, TAPBP, CCDC184, CSNK1G1, AP5B1, ZFP36L1, RSPO3, STYX, STXBP4, FLVCR2, G0S2, ERO1B, PRKCE, TRIM5, NFKBIA, PIM3, TNFSF13B, CAMKK2, PSMB8, LYRM4, CDKN2D, ERAP2, GTPBP1, MRPL32, COQ10B, TLR2, PLAGL2, GMPR, SLC25A34, WARS1, OSBPL8, PIK3R3, ARF1, PDLIM1, SUZ12, GPR180, HERC6, IL1B, TRIB1, MDK, TRIM14, COXFA4L3, SOCS1, C1GALT1C1, XPO1, PTPRJ, SYNGR2, NOS2, EPSTI1, ANPEP, IBSP, PTBP3, RASD1, MLLT6, FAM124A, CASP4, CSF3, CLDN23, SGCB, TCIRG1, ESPL1, NSFL1C, ELMO2, BET1, TGM2, AGA, LITAF, SERPINB8, TXN, COL7A1, PPM1J, LMAN1, IER5, NEGR1, NECTIN3, PIEZO1, COL16A1, CCDC86, DHX15, RAB18, CYP1B1, EIF5A, MIA3, CD164, LARGE1, SLC43A2, SERPING1, HIVEP1, BDKRB1, GARIN1A, NECTIN2, USP18, TAP1, RNF31, LRFN4, GPRC5A, TRIM38, RPN1, ACTR2, ASPHD2, PRDM1, SLC30A7, SMAD1, RBCK1, SERPINA3, SPON2, CDKN2B, IL10RB, SOCS3, IFIT3, MEIS1, RORA, CXCL3, RSAD2, JUN, MBD5, PTGES3, SLFN12, ARL6IP1, ATF5, SAMD9L, CNTNAP1, UBE2Z, COL4A2, MYH11, CEBPB
Column: FEB4-7-187-s003.xls-HC1_HC3_cds_exp_up-gene
Caption: Table S2. Differentially expressed mRNA transcripts as per cuffdiff analyses of RNA‐Sequencing data  Click here for additional data file

Paper: PMC5292663 (part 1 of 2)
